Gene lists read by software from the paper's tables and supplementary files (Rummagene). Names were converted to human gene symbols, whatever the organism studied; row order is not kept.

Genes (1428): MAP3K2 RBM47 SMIM21 CERS5 KCNN1 TGFA TAPBP ABCG2 HIC1 H4C4 NR6A1 MECOM RNF169 FBXL13 RNF175 GIP BMAL1 TXNL4B SH3GL3 PDCL RPS18 NSF GPR137 LRP10 RPL5 HCN4 VAV2 KDM5A FAM170B TCP11 ABCA10 NCR3 COL6A2 SPDYE3 FTCDNL1 IFNA16 MORN1 MMACHC FAM186A H2BC9 IFNW1 ZIC2 RAB25 RASGEF1A EGR2 DNAJC4 IFNA10 GAL MYO1D MIOS PARD6G TCF19 ZC3H11B ITGA9 SLC15A2 ILRUN LTA HNRNPA3 SLK ZAP70 KCNS3 NOG H3C8 SLC25A21 DNAJC11 CXCL6 PLTP SNUPN GNRH1 CCDC34 CAMK2G PIGG WDR73 RAB1B CORO1A PDLIM4 TMT1A RUSC1 ARID5B CMSS1 QARS1 FCGRT ARMC10 ARHGAP27 TRIOBP PDGFRA SLC12A5 HOXB6 COX6B1 LDHC PKD2 SMPD2 CAPRIN2 BRD8 NFS1 AGBL2 LEMD3 TSR1 C16orf95 PAX9 C3orf62 NUTM2F WWOX IFT70A SPP1 RIN1 INSR ZFP41 RNASE10 PPWD1 CRIM1 RIT1 MACROD1 ARG1 SESTD1 EIF4A2 HDAC9 ZNF721 MST1R C2orf69 LOC128125817 ADAM12 ZNF335 OR1F1 AGPS EVI5 VIT CCDC77 RPS6KA4 GPAA1 CDKN1B FOXN1 SNAPC4 GPC5 CALML3 SRRM3 HOXC6 CABP4 PPP4R4 ERF TIPRL ITGA2B DSTYK CNFN ADAM15 PDE11A FADS2 TENM2 CYP11B2 PRRG4 MUC3A CITED2 RFLNA SEMA4G GSS PRTN3 HOXB1 DTNB CAPZB ADGRD2 INO80E PRAG1 OPLAH C2orf92 LSM2 H3C4 WNT6 SFRP4 TRIM35 ZNF423 GJC1 TMED5 CPNE1 MED18 TMTC2 GRM4 TEFM SPRED2 HOXD8 CELSR3 AFG1L TNNC2 CDIN1 MYPOP PER3 ROR2 ALX1 C3orf49 MOSPD3 HAUS2 DOK5 SLC2A6 NIPAL2 GPR25 PRDX1 BNC2 EDEM2 BLM FBXO22 FAM171A2 CTCFL MAP1LC3A GGT7 EFNA4 TOP1MT RAET1E EPHA3 MTCL2 TAF2 ZSWIM1 PSMB5 SLC29A2 CAMKV SSBP2 HOOK3 LOXL4 TPGS2 CXCL17 ATP6V0E2 ERI1 MMP24OS WNT3 MYL7 NUDT4 PRAC2 RPS6KB2 CPAMD8 ZNF251 SLBP CCNDBP1 NR1H4 ADAMTSL3 PKDCC H2BC5 FAM187A THBS2 SBF2 MYH7B FLAD1 SENP7 PCNP DST CLDN14 FAM180B MRPL42 MRPL51 EPPIN-WFDC6 ACTR2 ELANE DDHD2 SMIM40 SLC8A1 ERGIC3 MICAL1 TMEM212 IHO1 SP2 NOSIP NPAS4 GIT1 CAGE1 LARS2 HIGD1B PTBP1 MIPOL1 THADA SLFN5 MSRB3 FBXW4 SPACDR SLC39A13 SLC25A37 ALPK3 HOXD9 HOXB13 CASZ1 FBXO31 PLPP5 LARP6 LAMTOR4 RSPH6A DIP2B TMEM116 ASB16 PLA2G3 CYC1 DRAXIN PPT2 ZNF7 CELF1 EVI5L EPHB4 LSM1 TTC6 SACK1C MAF1 MOV10L1 SBK2 ZNF517 OVCA2 L1TD1 ATF1 SPINT3 PILRA FBXL15 CHST6 ACAD10 FMO4 AKT3 MGAT4C PURA TGM7 DSCC1 NFE2L1 H3-3B VEGFB ZNF250 GSK3A DDX49 HRH1 DPYSL4 RD3 HERC2 NCKIPSD RC3H2 IFNA6 CYTH1 HIVEP2 CARNS1 EIF2AK4 C1GALT1C1L PPP1R14B PTPMT1 PHACTR4 SEMA3C ATG7 CORO1B PRMT5 CD27 SSR2 MISP KDSR NAA25 TMEM145 NALF1 MKRN1 HSPB6 GDF1 TBXT APOLD1 EIF3L TAPBPL UBE2Z GANC GIT2 SERAC1 TLR10 TRMT61A BCL9 USP4 NRIP1 CNBD2 NCOA5 SPATS2L WDR97 HEXIM1 SYT11 SLC28A1 MAP1LC3B CTSO UNK CXCL1 ZSCAN10 LINC02210-CRHR1 TRNAU1AP LDHA NET1 GPD1 ENTR1 UBE2N SAP25 PPIL4 ZBTB16 HSPA1L FGFR1 SKAP2 WNT2B ANGPT2 ADRA2B DYNLRB1 ZNRF1 QKI TBX6 LRP11 RDH14 EOMES LAMB2 FOXA1 REM2 LST1 LAMTOR2 USP19 NKX2-8 LRTM1 ATXN2 RDH8 ALDH3B2 P4HA2 BMP5 GTF2H1 DDX39B PSENEN PPL LENEP SLC25A20 MEIS2 HAUS4 NPHS1 TPD52L1 ATXN7L3 SEMA3F PSMD6 PROX2 FAM181A CEP250 CLK2 EPPIN TCF4 LGALS1 DNHD1 DEPTOR SPRTN CCDC71L PRR19 HIRIP3 ZAN TXNDC5 MAL POU5F1 GSTM2 HOXB4 DALRD3 ARHGAP33 BCL2L11 BAG4 DHX38 TMPRSS12 RTN4RL2 ETAA1 RP1L1 CDKN2A MDFI TTLL4 MRPS26 DLL1 GDPD3 CIMAP1C DCAF6 UBQLN4 QRICH1 FAM184A HOXC5 SLC12A9 NUDT8 WASHC3 C4A ILK MST1 ZNF709 NFAT5 ZNF438 PROCA1 PRMT7 C1QTNF1 PRRG2 SCAND1 TMEM129 INPP5J WIPF1 SNX21 TCF12 LOC128092246 SOX7 CEBPG SMAD5 HECTD4 CSNK2A2 ASB2 HMCN1 KANK4 JCAD DCST2 HLX LFNG ZNF169 SHARPIN ZNF16 PDXP PAFAH1B3 IQCB1 LOC128071544 OR13F1 MALRD1 TTLL6 TLCD3B CHD9 GINM1 SH3PXD2A RCN3 SIX5 CWC27 TACC3 WNT5A KLHL9 WNT9B ST7L AREL1 EVI2B SLC13A1 SLC52A2 TBL1XR1 NYAP1 RABGAP1 SLF2 MRPL17 BAG1 PHF20 NAIF1 C4B C14orf39 ZNF592 MEIOC HOXB9 ATP5MC1 PRG3 RBM12 LGR6 MTAP HPR PTPN11 ADAMTS15 CSPG4 ATXN7 FBXO46 DAXX CCR3 POP1 ERP29 DMPK LIMCH1 SRRD ASH1L PSIP1 GCK MTX2 TGM5 NT5C1B MYOM2 RAB1A CREBL2 HEY2 CERS1 BLTP2 U2AF1L4 COA8 METTL3 SALL1 C20orf173 AEBP1 LDHD RIMS1 SOX2 SLC4A1 MCM9 TMEM131 PPP6R3 USH2A IFNA5 FFAR3 AIG1 OLFML2A ST6GALNAC3 IGF1 TWNK NUP43 CENPK FOXA3 DNAAF19 SYMPK REXO4 SOWAHB BCKDHB KIAA1755 SSR1 LEPROTL1 MYL2 RALGPS2 YIF1A MTNR1B FANCA POM121L2 TUBAL3 CLDN23 KLC1 SNX19 CABP2 PRDM5 POLM TRAPPC13 MMP15 HOXB5 FAM120B GMNC POP7 RGL2 C14orf93 TBX18 RPL23A KHDC4 MTHFD1L BRAP B3GALT4 FEZ2 PFDN1 NCAPD2 GIGYF1 CAPN3 IP6K1 HAUS5 KCTD9 PHF12 RAB42 GPATCH8 BRD3OS PIK3C2B FLI1 IFT54 CCDC43 PRAC1 SPRY2 PLCD3 ZNF319 SPINK4 USP14 PPM1B PMPCB TBX10 TRIM23 PRDX5 MEIOSIN CYP27A1 MCCD1 TLR2 VSTM4 CUTA NAP1L4 BAD AMIGO3 NMT2 IMP3 GPR21 EPDR1 STAU2 CIC PRR12 PMCH SPATA25 HSPA1A GNB2 NDRG3 WWC1 FBN2 PRRC2A GCAT ATF6B RRP8 LDHAL6A ZNF443 SCUBE3 TRAIP H3C7 SPOCK2 KIAA1614 ULK2 BCAR3 RPL18A NUDT22 WFDC3 FNDC3B ADAMTS13 RNF4 YLPM1 MTF2 RET MSH5 CALCOCO2 GPX1 RXFP4 CUX1 ENPP1 PHF1 ASH2L MEGF8 RPP38 FIMP1 BSN MAP4K4 TRAPPC14 ALDH2 AIF1 MAIP1 ADGRA2 HOXC4 MRI1 ELK3 AADAT MTMR12 TBC1D2B OR1K1 SRP14 WDR41 SALL2 OSR1 SPRED1 SEC14L3 BOD1 PRSS54 CALCRL LOC128031835 SPECC1 CDKN2B VGLL4 SLC30A10 GLS COX14 C1orf202 CUEDC2 OR13C4 DNLZ LATS1 PCK1 SBK3 PMPCA CD164 BACE2 MMP24 PPTC7 NMT1 TMEM134 IFNA14 FEN1 BRME1 RELL2 CCDC18 RNF157 CDK2AP2 ACTL6B TOX4 PMFBP1 TMPPE IFNA13 FAM53B UBE2C YWHAE BRAT1 TRABD2B POLD2 TRAFD1 R3HCC1L NOL12 ZNF696 RAD18 WNT7A FKBPL KLHDC8B MEPCE EMILIN2 SAPCD1 RHPN1 NME5 KMT2B STRBP C10orf71 COPB1 TFIP11 OXT DSN1 PSORS1C2 COMP ARHGEF2 GLB1 IP6K2 KLC2 KBTBD4 SLC25A15 H2BC10 CRHR1 BRMS1 UFSP1 SFXN3 EXOSC4 CCDC80 CARD9 ZBTB7B FERMT3 RFX4 CHST3 IFNA4 FMNL2 HOXB8 USP18 RCC1 RNF123 SART1 GPSM1 SNED1 ADM TMUB2 TLCD1 NBL1 IMPDH2 NANOS3 NOP14 LRRC49 STMN4 TLR1 UBN2 ZFP36L1 CATSPERZ UPK1A PRRT1 MICOS10 NR5A1 FBXO24 COL11A1 H4C5 NEK8 FKBP2 CKB CNIH2 FHOD3 COMMD5 DENND2A PEX10 SGSM2 PAX1 TLR6 LARP4 AKAP10 TRMT112 SLC35D2 MMP9 RBM23 PLCH2 SPTLC1 TMEM151A NT5C1B-RDH14 SNRPD2 SHLD3 B4GAT1 CTSA PRODH2 MARCHF5 SH2D7 MRPL43 PKLR ZSWIM3 NUP35 SCRT1 PLA1A GSTM4 TMEM62 IL32 AFF1 GTF2H5 SPAG4 SLITRK5 DYNC1I1 GNRH2 PRSS16 TAF10 YY1AP1 TRPS1 CCDC33 VAMP1 LRCH4 MAPKAPK5 ZCWPW1 MARCHF8 BCL2 CCP110 LRPAP1 FYB1 OTOP2 HGH1 PFDN6 UPF1 STC1 CDK17 STK36 FKBP9 TMCO5A VPS52 EGFR HP KIF14 IFT70B NTNG2 PSMC3 TMCC2 PARPBP WDFY4 OTOP3 LIN37 RAB11FIP1 KIF18B IFNA1 CCDC124 ARAP3 MICALL1 TPP1 GDF5 NFE2L2 HOXC8 ENPP2 PYGO2 SHLD2 LRRC75B ZBTB7C YPEL3 KIF21B AVP INKA1 WDR6 CAMTA1 ADAMTS6 MICOS10-NBL1 TFPI ACTR1A MRPS5 MTCH2 CFAP99 USB1 PRKCD SIX3 DOC2A MIER3 MROH1 LAMC2 FOXC1 FZD2 SEC14L6 WBP2 UTS2 SLC6A12 MAX MFHAS1 IPO8 ANKRD54 ICAM5 RAB34 CCHCR1 FIBP IGFL4 VAMP3 SEC14L4 ADD1 WDR46 LIPE DMWD OR13C3 DNTTIP1 TNR BEND5 ERCC6L2 BRF2 ZSWIM4 C1QL1 TNP1 GDE1 ACTN2 CNGB1 ZNF526 DPH1 FDX2 VPS35L FER1L6 LRIG1 SOCS2 SETD9 CMTM3 GINS3 LIMD1 IFNA8 FILIP1L PCMT1 SUPT6H PSORS1C1 PTPRT TRAF4 PTHLH CCDC71 ACOT8 RAD9A C1orf226 PF4V1 CREB5 IGF2BP1 DLGAP5 ARHGAP19 COL8A1 RPL8 SRRT PRKAR2A HOXD4 JAK3 IFNA2 PRG2 TCF7L2 TXNRD2 ADAM11 MYBPC3 IFNA21 PPP1R35 ZSCAN2 SPI1 KNOP1 ATP6V1G2 UNC13D SESN2 TG PHOX2B EEF1AKMT2 MYO9B HEXIM2 DPCD ACBD4 POU2AF2 THSD4 CKS1B TAOK2 ESRRA CYP21A2 MSTO1 FAT3 PCOLCE PDCD2L H4C7 RNF150 RER1 TFR2 ADAMTS8 DCHS1 MRPL1 HOXC9 TRMT10C BCAT1 RAPSN ADAMTSL1 LAMC1 TRPT1 H1-0 MSX1 UQCC1 FDPS BAZ2B H2AC7 KATNA1 PRKAG3 ACHE MPP4 STIP1 PPP1R15B NLN AGMO HTR6 HCN1 TRIP6 SGCA SIDT2 STRN SMIM32 PDIA5 FTO BMP6 PGAM2 RAMACL SNAP23 PILRB SLC25A26 NUAK2 SCAMP3 TANC1 NSD3 ADO GMPPB TNFRSF9 CHMP5 PPARG SRR HAUS8 LTBP2 TRARG1 PPP1CA PPP4C HSPB1 QSER1 OR4C5 CIB2 NFKBIL1 NDUFS3 SUFU GLUD1 TMEM273 NCOA6 DYM NUP160 CFDP1 ERGIC1 ASF1A SLC6A13 ETV2 SNX11 PYROXD2 CCN3 PPIL6 SNX33 VAT1L ABO GON4L PEPD ACSS2 PTPRM FAM135A EPO CDHR4 LTB NMB FCF1 ZNF34 PRR15L ASB13 MARCKS PDZRN3 RREB1 ANKS3 SUPT3H PLCD4 AZU1 ACY3 PRR36 SLA HOXB7 TSC22D4 CYSTM1 TTC28 DIPK1A CTTNBP2NL DOCK5 PLEKHH2 SLC43A3 TMEM117 ACOXL EVI2A SFRP2 AIP PDE8B CCDC88B SNF8 GAL3ST1 SPMIP8 HSF1 LNX1 HIGD1C TGM2 GARIN1B LRRC17 DEDD2 MRPL11 GBX2 TNF NUP37 LIN7A AGFG2 RHOA DRGX AJUBA ITCH CNOT9 FCHSD1 DCST1 LIMA1 HIVEP3 SH2D1B H2BC6 FLRT1 RAD51B STARD7 ZNF564 GRK4 ALS2 PROCR FAM222B SKAP1 RRAGA MRPL13 KLF11 GLCCI1 PLAU SPATA32 POU2F2 GMDS NDUFAF3 PASK DGAT1 RAVER1 SOX11 GGT1 FNBP4 CDSN KIZ STK32C CACFD1 SGIP1 PITPNM1 MAP3K1 SIX6 ERCC3 CHST10 USH1G EPB42 LOC114841035 SDHAF4 SNAPC3 NKX2-2 RBM39 SMG6 ACTR1B TMCO4 NEURL2 ASIC1 LZTS2 ASB1 ACSBG1 GOLGA6L4 IRS1 SEMA3A HCN3 ST14 LETM2 SIX2 ZFYVE28 SGTB GCA UST AFAP1 MEX3A SYNGAP1 GPR161 SPATA46 CD248 TYW5 DAP3 MUC13 ITIH5 OR13C8 SNRPD3 SHC1 P4HTM EFNA5 SPPL2C DBNL MAP3K14 GFAP ADCY5 LOC112694756 HOXB2 ABCA5 SLC5A5 CEP128 SLC27A6 CACNA2D3 CFAP20 GALR3 CCDC91 ZNF106 EIF6 LRRC57 TRPC4AP DBF4B ZSCAN5A APEH CCDC197 PNPO ALOX5 KIFC1 AKR1A1 RIC8B ALDOA GSTP1 IDH3A ZBTB32 ARIH2 GUCD1 BCR EFNA4-EFNA3 SLC75A1 JAKMIP3 LRCH1 QPCTL OR5C1 COIL RSKR H4C8 YWHAG C8orf74 LYPLAL1 CCDC85B COPZ2 BRI3BP RBM6 STIM2 HOXD1 IFNA17 KCNK4 RBM42 PROSER3 IMPG2 CIMIP7 SH2B3 HSD17B7 TNXB EFTUD2 EAF2 WARS2 CALML5 PLCB3 COL5A3 HDAC3 FOXJ1 GPR19 RBM5 IRF2BP1 SH3BP2 BMP7 SDF2 HOXD3 MON1A WWTR1 BRD3 EMP2 IFNA7 GPR152 STN1 PTPRCAP THOC1 ROMO1 C6orf15 UBA7 NAV3 MICB CBX1 POU2F1 RIPOR2 LHPP PLPPR3 GPIHBP1 PDZD7 C1QTNF4 WFDC6 FGA PLEKHM1 ZFP1 COL14A1 LY6H NQO1 RTN4RL1 IGIP FOXP4 ZNF862 GLI4 ZGLP1 FFAR1 NASP CFAP263 TRPC7 CCDC171 SOX9 IGFLR1 STKLD1 FOXO3 SELENOM ZBTB44 HOXB3 GPAT3 ZBTB9 ZBTB22 MAPK3 COPE ZNF490 UBTF SCFD2 POU6F1 CLEC3A PPDPF KIF20A FURIN ERC2 CPEB3 SMTN TMC5 GPD2 CDK5RAP3 PSD NDUFV1 SLC12A8 SETBP1 RFC4 SMARCD1 HTR3D COL21A1 HTR3C TPO TBC1D10C STAR CCDC63 PRDM6 CD86
Column: 41467_2026_77419_MOESM28_ESM.xlsx-Sheet1-Unnamed_1

Genes (196): TMC5 COX6B1 CORO1B MEPCE CR2 GPR137 TTLL4 CDKN1B RIT1 DAP3 WNT3 FAM114A1 ACAD10 FURIN APOLD1 AGTRAP UFSP1 DDHD2 CNFN CENPK ATP6V0E2 ZSWIM4 CARNS1 TRIM23 GLI4 RAB34 CCDC171 PHACTR4 LRIG1 FBN2 SURF1 PLPP5 SPDYE5 ZBTB44 CCDC88B HIC1 AGPS TRIM73 RBM39 FZD2 MICOS10 SETD9 DCAF6 ADAMTS6 USP14 ZNF251 MICB FOXP4 DPYSL4 CALCRL AKAP10 MYL12A PNPO MAX INKA1 ZNF517 PSENEN GTSF1 HP DYNLT5 ACBD4 ADAMTS8 LETM2 CYP27A1 NCKIPSD SHLD3 PTGR3 PRR12 CYTH1 TRIOBP LFNG ERGIC3 HOXA2 WDR86 SMARCD1 RBM6 SLC25A37 LRRC37A2 COX14 RPS6KB2 P4HTM TPP1 CACNA2D3 EMC1 PLEKHM1 CFAP20 DBNL TRAPPC13 NBL1 PTPRCAP ZCWPW1 NKIRAS1 NSF NOA1 KDM5A HOXA3 DLL1 BAG4 GTF2IRD2 AIP PCMT1 TMT1A PAFAH1B3 ZNF34 FDPS UBA7 CCP110 PPWD1 PILRB LRCH4 LRRC57 LYPLAL1 ATP5MC1 YY1AP1 QPCTL CEP250 RIN1 PKD2 NUP43 TACC3 SHLD2 TMEM140 SESTD1 TMEM116 MMP9 PLPBP HOXA1 HINT1 CRIM1 KIZ LIMA1 ZNF319 LGALS1 USB1 TMEM129 SPMIP8 GGT1 CIB2 DEPTOR PRMT5 ARVCF FKBPL COMMD5 SKAP2 PRKAG3 FAM170B ASB1 NUB1 EPHB4 PPP1R35 DHX38 NR6A1 SGTB HIGD1B SLC8A1 PRRG2 SLC12A9 HOXA5 SH2B3 CMSS1 GSTM1 SPACDR FGD2 NSD3 ERP29 CCDC77 MARK3 FAM120B SENP7 UQCC1 LPAR1 NOG SLBP TLR2 TMEM131 PROCA1 RPL8 PHETA1 FAM135A ASCL2 TAL1 ELF1 SH3PXD2A AIG1 FBLN2 GARRE1 SOCS5 GFAP WNT7A RPA3 EDEM2 SYT11 WDR6 MFHAS1 GINM1 SPTLC1
Column: 41467_2026_77419_MOESM29_ESM.xlsx-Sheet1-Unnamed_1

Genes (118): DDHD2 UFSP1 TSC22D4 STK32C TMEM116 CHST8 ALDH2 CMSS1 ROR2 SERINC5 UBE2Z QPCTL CDKN2B GSTP1 CCDC171 RASA3 DAP3 KANSL1 ZNF34 RPL8 CERS1 PRDM5 KMT2B TLR1 LETM2 AJUBA SAXO2 ARL17A COL21A1 LATS1 PILRA POLD2 BCAT1 LRRC37A2 DPYSL4 MAPT RIT1 ZSWIM4 ZNF251 MON1A CHST3 CAMTA1 FEZ2 MPP2 SPACDR SHLD3 RNF123 YY1AP1 TAB2 RPA3 CIB2 VGLL4 IFT70A SGTB AGMO POM121C STIM2 LRRC37A COMMD5 MST1R SLC12A9 MPC2 EVI5L ADCY10 PLEKHM1 SPTLC1 ZBTB32 NCKIPSD COX6B1 CDKN2A ZNF517 ARL17B SESTD1 CORO1B PHACTR4 CENPK SPPL2C CCDC77 NYAP1 UQCC1 TRIOBP CRHR1 RBM6 CCP110 NBL1 GDF5 ACOXL LRIG1 PEPD MCM9 TMEM129 FAHD2A CERS5 ADAMTS6 PLPP5 GDE1 USP14 PILRB NKIRAS1 MEPCE HAUS4 STMN4 FTCDNL1 CCDC88B TGFA HAPLN3 SNX21 COX14 MMP15 HIGD1B ZCWPW1 TRIM73 LY6H SPMIP8 HECTD4 PPP1R14B WNT5A PPIL4
Column: 41467_2026_77419_MOESM30_ESM.xlsx-Sheet1-Unnamed_1

Genes (243): UBQLN4 COL11A1 EDEM2 ALDH3A1 RACGAP1 CRHR1 MAX CSF1 STMN4 NET1 TXNDC5 COX14 NOA1 RBBP5 RBM6 COX6B1 SGTB FANCA H4C8 ATXN2 SNX21 AGPS HCN3 ARMH3 SLC15A2 PAFAH1B2 RPS6KA4 TRIOBP RAET1G APBB3 ROR2 TMEM81 DEDD2 TMEM69 NKIRAS1 NKX2-2 CDKN2B XRN2 MAP4K4 RASGEF1A DHX38 TSC22D4 ALDH2 PLEKHA6 ZSWIM4 ZFTA PHETA1 SCAMP3 RBM5 UBE2Z THBS2 BRMS1 HLX TCF25 SLC11A1 NFS1 SLC4A9 NCAPD2 ZNF251 JPH1 CCP110 UFSP1 TENT5B STK32C PKNOX2 PLCD4 TTLL4 CXCL12 STH CHST3 SRPK2 EFTUD2 P2RX7 RNF123 ZNF226 PLXNA2 EAF2 ICAM3 SH3GL3 CHAF1B KATNA1 MAIP1 ARHGAP33 QPCTL ASIC1 CUTA H1-4 MTBP TRIM35 PPP1R14B SMG6 DAP3 AMIGO3 ZDHHC11 ZNF517 PLEKHM1 CDKN2A UBA7 IFT43 VCL TCF4 LRTM1 CERS1 STYXL1 PILRB MPC2 DPYSL4 POU2F1 UQCC1 STK25 ZNF575 TAL1 HOXD1 WDR6 STARD5 PCK1 SLC12A9 SPPL2C EVI5L GSTP1 SLC6A1 FTCDNL1 SUPT6H DIP2B LY6H ATP6V0E2 EYA4 NAPEPLD PDE11A GSTO2 MVB12B CFAP263 TGFA FDPS DYNC2LI1 TMEM129 CCDC71 HAUS4 ZNF250 RPL8 HECTD4 BAD YPEL3 UNG ATP5MC1 TRAIP SPECC1 YWHAE FBF1 CD164 MRFAP1L1 OMG GDPD3 CERS5 TLR1 CCDC88B LSM1 ARHGAP28 CMSS1 CEBPG NUP43 SYT11 CEACAM1 HPS3 GIGYF1 MAPKAPK5 CSNK2A2 ZNF34 RET SUFU DDHD2 PAFAH1B3 TRAFD1 CIB2 DEPTOR MSTO1 MOXD1 LAMC1 ANKS1A WNT5A CFAP20 CENPK FAM171A2 TNNC2 SHLD3 CCR1 BCAT1 MYH7B BICDL2 NAA80 POU2F2 MAP3K5 REXO1 CENPV SESTD1 PKLR LRRC37A CYP26A1 TRIP6 TRNAU1AP ZBTB32 NFATC4 MEPCE PCYOX1 USP35 PEPD GPAA1 PGAM2 PHACTR4 TSR1 MST1R SPMIP8 SPACDR TMUB2 SHARPIN CDK6 ZNF487 SLC25A39 MAPT ACAT2 PTPRCAP AK9 TFPI AEBP1 AGBL2 GTF2H5 EGFR P4HTM MAF1 CDK5RAP3 SENP7 MMP15 URM1 CCDC171 HAPLN3 PILRA RALGPS1 KBTBD4 SKAP2 FZD2 GDE1 MYO1D DCST2
Column: 41467_2026_77419_MOESM31_ESM.xlsx-Sheet1-Unnamed_1

Genes (244): SLC6A1 DPYSL4 CEBPG WNT5A UBA7 TRAIP ZDHHC11 TMUB2 CENPK SPMIP8 FAM171A2 IFT43 HAUS4 TMEM81 STK32C ZFTA DHX38 POM121C NET1 CCR1 MRFAP1L1 YWHAE PAFAH1B3 EAF2 H3C6 MEPCE AK9 LSM1 CHAF1B MVB12B MYH7B CCP110 TCF25 P2RX7 GSTO2 PLEKHA6 EGFR CDK6 PILRB PLEKHM1 YPEL3 PLCD4 TSC22D4 MMP15 PCYOX1 HOXD1 AGPS PILRA TRIP6 FTCDNL1 BRMS1 FBF1 H4C8 SLC25A39 GPAA1 SRPK2 HPS3 SUPT6H SPPL2C MSTO1 DIP2B STMN4 CSF1 P4HTM ZNF487 MOXD1 THBS2 CERS1 ATXN2 CUTA SMG6 FZD2 CDK5RAP3 ICAM3 GTF2H5 SLC12A9 SLC15A2 SLC4A9 PKNOX2 GSTP1 POU2F2 BCAT1 PGAM2 BICDL2 GDE1 ALDH2 POU2F1 PDE11A TTLL4 STH TRAFD1 MPC2 CMSS1 ZNF517 SUFU RBM5 LRTM1 STK25 RNF123 KBTBD4 APBB3 SENP7 TRIOBP STYXL1 NKIRAS1 EYA4 ZNF251 RBM6 RBBP5 FDPS PTPRCAP TLR1 CDKN2B MAP3K5 TGFA RACGAP1 HCN3 PHETA1 MAPT ANKS1A ROR2 NOA1 GDPD3 TMEM129 BAD USP35 NUP43 LAMC1 PGBD3 CXCL12 CDKN2A ZNF575 TSR1 NAPEPLD CIB2 DDHD2 EVI5L UNG CFAP20 PHACTR4 TRNAU1AP TMEM69 ATP6V0E2 NFS1 REXO1 RALGPS1 CCDC88B CYP26A1 CENPV DAP3 ASIC1 AGBL2 URM1 UBQLN4 ZSWIM4 LRRC37A SH3GL3 MAX UBE2Z COX14 ACAT2 WDR6 LY6H HLX AMIGO3 ZNF250 TCF4 PLXNA2 RET PPP1R14B TNNC2 ARHGAP28 ZBTB32 PAFAH1B2 SESTD1 ARHGAP33 SHARPIN MAP4K4 CEACAM1 STARD5 SHLD3 MAPKAPK5 CSNK2A2 RAET1G OMG NFATC4 PEPD RPS6KA4 MAF1 NKX2-2 TRIM35 GIGYF1 EFTUD2 TXNDC5 MTBP MYO1D DYNC2LI1 CERS5 PKLR KATNA1 COL11A1 MST1R COX6B1 RASGEF1A ATP5MC1 NCAPD2 SGTB SCAMP3 QPCTL ARMH3 CCDC71 FANCA ALDH3A1 SKAP2 SPECC1 SYT11 TFPI HAPLN3 CD164 SLC11A1 TAL1 ZNF226 VCL UFSP1 DEPTOR DEDD2 HECTD4 XRN2 CHST3 SNX21 CFAP263 SPACDR DCST2 ZNF34 UQCC1 JPH1 PCK1 EDEM2 CRHR1 CCDC171 RPL8 TENT5B H1-4 AEBP1
Column: 41467_2026_77419_MOESM31_ESM.xlsx-Sheet1-Unnamed_8

Genes (537): RPL8 ABCA10 HECTD4 NCAPD2 KIF6 TTC19 TCP1 RPS6KA4 C4orf36 STN1 ADAMTS15 CCN3 GINM1 GNAZ ACAT2 WWOX NTN5 EFCAB7 STYXL1 C1QL1 KAT8 FEZ2 CMSS1 CCDC171 LAYN G6PC3 SHLD3 EVI5 AFAP1 SPAG7 PLTP NFS1 SIGLEC12 ZFYVE28 IRF3 GPR161 BEND5 PRDX5 SENP7 HEBP1 RARS1 SRR MXD4 MTMR12 TRIM35 DDX39B WDR19 ZNF34 HLA-DMA INKA1 USP14 HDDC2 UPK1A GOLGB1 CSPG4 SLC25A39 NMT1 EPB41L4A ZMAT4 MICAL1 C16orf95 AOPEP DDHD2 GARIN1B SLC27A5 COMMD5 CCDC18 TOP1MT COL21A1 SETBP1 CENPK PSIP1 MTBP SPDYE3 ATP5MC1 CERS1 TMEM81 DPYSL4 NCOA6 TNKS NKIRAS1 FAM167A NSD2 MDGA1 BACE2 ZDHHC24 DGKB TMED5 COX6B1 PHACTR4 ARFIP2 RAB15 PCOLCE TRIM28 PROSER3 SPIRE2 FRYL COL11A2 MEIOC SMCHD1 TXNL4B ZFP41 SLC15A2 NYAP1 EIF2AK2 CORO6 FMNL1 TNXB SGSH RABGAP1 CENPV PSMC3 ZAP70 MMAB PINLYP ZSWIM3 GSS ZNF517 ZBTB32 DEDD2 TOLLIP NUP43 LIPE TRAPPC13 CXCL12 FOXO3 ARHGAP20 NDUFV1 MRPL43 AGMO KLHL9 YPEL3 BORCS5 ZNF319 PRR12 HPCA RNF212 AEBP1 MC1R POU5F1 MUTYH MCC FOLH1 KMT2B HERC5 HOXD1 IFT70A MNMIP1 GSTP1 HIVEP3 PMVK PCDHA7 SH2D7 SPACDR SETD4 CIB2 ZNF142 ARHGEF3 STX6 TBC1D2B PRMT7 GPAA1 MBD6 CYSTM1 MTCH2 HAPLN3 CNOT9 SAXO2 PPIL6 TRMT61B LRIG1 ANKRD16 CHST8 TLR1 POFUT4 SLC25A26 NMNAT3 AK9 PPWD1 SLC38A7 DOCK5 SURF1 ZNF260 CDK5RAP3 ADAM15 RNF123 FOXRED1 NUDT8 COX8A FAM186A FBN2 SPAG4 PTGR3 VAMP1 FILIP1L MTG2 PLPP5 TRIP6 PCCB OXTR PLIN2 FBF1 UFSP1 KATNA1 STAT5A CCDC71 RPAP2 TYRP1 KCNK4 TMEM176A UBE2Z RPA3 CDCP1 NSF MRPL38 BRME1 GPC5 PPP1R7 ENTREP3 LRRC37A2 CCP110 PROCA1 ANO7 RBM23 TBX6 CFAP263 TRIM8 CLEC19A FBXO31 COX14 CABP4 PARPBP ROPN1L BCL2L11 PEPD LIMA1 THADA RBM6 ORC1 ERLN GBA1 DSCC1 HEY2 TTLL4 NBL1 MPC2 PFKFB2 OPTC TRPC4AP DALRD3 TSC22D4 SNX21 RASSF1 PPIL4 CD164 NDUFAF3 PRR36 FLOT1 WARS2 HDAC5 TRIM9 SLC12A9 RPA1 GCAT FADS1 LRP4 LEMD3 IQCB1 CES1 PPP1R14B TMEM129 LARS2 SLC25A15 SNAPC3 WNT3 CALCRL COA8 ECPAS DIPK1A LRPAP1 AQP6 POM121C PILRB SLA SPOP KCNN3 NUDT22 ATG7 ZCWPW1 CYC1 SHLD2 RABEPK MSRB3 SLC9A3 STRN3 FUT2 POM121 SNF8 CCDC91 INO80E PSORS1C1 RBFA PLPBP GOLT1A PRDM5 DIP2B PKLR PPL ADAM11 POU2AF3 GOLGA6L4 OCEL1 MARCHF8 AGTR1 AREL1 KLHDC8B NINJ2 IQCK RRS1 SSR2 EIF6 PLCD4 FAM170B GANC DBF4B CHST3 SMPD2 MMRN1 SRRT ZNF205 EVA1B PCDHA6 QPCTL RNF175 TRAF2 CNGB1 PNO1 ARHGAP27 GDF5 SNX11 HAUS4 SESTD1 CERS5 PILRA GPR156 CEP250 BMP7 XRCC3 CFAP99 UBQLN4 SETD9 EPB41L2 DEPTOR PSRC1 AZGP1 PLEKHM1 PCDHA9 HPR NUDT7 TANC1 CIC NUTM2A MAF1 TFR2 FAHD2A H3C6 ULBP2 ACYP1 SLC5A5 HOXB2 UQCC1 EFTUD2 RHOD TWNK CCDC77 JPH1 VGLL4 EDEM2 GAPDH CCDC170 SEMA6C GNPAT SERINC1 THBS2 PDE11A ACTL6B PTPRJ BTBD8 DCAKD MAP1LC3A MMP15 KIRREL2 IFT70B ADAMTS13 GNB2 MED19 PLEKHA1 CCR6 CRHR1 MAPK3 P4HTM ANKRD42 AQP3 DCAF7 ZXDC DCHS1 GALNT13 AAK1 EDEM3 PROCR KIAA1614 HLA-DRB1 STK32C ASIC1 NCKIPSD SMG6 SGTB RTN4RL2 STMN4 SPPL2C NDNF ERGIC3 SKAP2 PLEKHA6 TOX4 HARS1 EVI5L WFDC10B NEFL CORO1B CDKN2A IMPG2 RPL6 ALG9 SEPTIN1 ABLIM2 TGFA GPC2 NBPF11 TMEM171 NKX2-2 LRRC37A SWAP70 MOV10L1 DYNC2LI1 RAET1G GPIHBP1 LRRC57 TTLL6 DAP3 EPO TRIM65 GSTM3 SCARB2 LY6H HLA-DMB PPP1R13B TRIOBP ADCY10 MSTO1 MST1R EAF2 PKD2 CCDC88B LETMD1 WDR6 RAB25 CCDC163 CRPPA MCM9 TESK1 WASHC3 CNNM2 FGFR1 LIMD1 CBX1 DOCK7 TMEM258 INPP5E CDS1 ATP6V0E2 TOP6BL SDHAF4 CCDC12 RIT1 SYMPK CTSA ACBD4 YLPM1 EIF1AD FANCA STX2 ROR2 LONP1 PSMC3IP MPP2 VPS39 ZNF696 MAPT CAPN3 RASA3 ERLIN1 GIGYF1 RNF170 JAZF1 SPTLC1 LY6G5C PKDCC U2AF1L4 TMTC4 HP ZBTB24 ERI1 HCN3 AP1G1 AGPS FAM114A1 MEPCE ARL17A GCC2 BCAT1 GPD1 RPS6KB2 NAA40 PHOSPHO2 LATS1 KANSL1 COQ3 DCST1 UBA7 KIF18B ZNF549 FIG4 TRPS1 AGBL3 H1-0 ZNF251
Column: 41467_2026_77419_MOESM32_ESM.xlsx-Sheet1-Unnamed_1

Genes (246): PTN GALNT13 RSPO4 MDGA1 MTHFD1L GBP5 CTH CLIC4 NLRP12 PDE8B PRLHR UQCRFS1 TMC5 RAD18 RASSF2 MUC2 TGIF1 L1TD1 FRMD6 ATP5PO CCN3 RNF150 ZFP36L1 HIVEP2 ADAMTS6 NGFR C6orf58 DDX6 AKT3 CRBN GALNT18 MT4 DTWD2 KLRG1 LSM4 NEFM MEIS2 SEMA3C BCAT1 AMY2A GAP43 FKBP1A BACE2 RB1CC1 FJX1 DERL1 STARD4 EPHB2 DGKB SERINC5 THSD7B MED13L HFM1 EGFR KCNQ1 EDNRB LMNTD1 HERC2 SPIN1 RNF144B MSRB3 KSR2 TRERF1 SLC8A1 SPRED1 PTPRT TM4SF4 ENTPD6 COX7C DHRS3 SLC25A37 PDGFD STMN4 NTF3 AGR2 STC1 KIAA1755 SH3PXD2B MTNR1A SEPTIN14 ZNF704 CEP170 PABPC1 CADPS DDIT4L CCDC71L ADAMTS8 PMEPA1 TCF7L2 CERS1 DCHS2 CRP SEMA3D ZNF536 ASTN2 ATP2B1 THSD4 MMP16 ENPP6 PDPN ZC3HC1 INSR LRP1B CDH5 TGFA PRDM5 STON2 KATNAL1 NFE2L2 MAGI1 JAKMIP3 FEZF2 LATS2 IAPP NOVA1 FOXP4 DOCK5 TRUB1 ZBTB20 DST RIMS2 SKOR2 FOXO3 TXNDC2 EQTN FBXW7 TAFA5 PSG9 PHC3 KCNMB4 EPHA4 APOL6 PLCG2 TRPS1 PRDM7 MVB12B SEC14L5 CFAP99 PARM1 WFDC1 ARHGAP18 RPS6KC1 AGTR1 ZCCHC2 BMAL1 GOLM1 GTSF1 ADORA3 DSCAM NDST1 LCLAT1 KBTBD11 EVI5L VCAN AKAP10 PTPRM PLXNA4 RUNX1 PTPRO HDAC9 CHD8 VAT1L AQP4 ERBB4 KDSR THOC1 GPRC5A PRMT6 GPM6A INTS10 IFT43 PRKCA BMP7 LY6H MRFAP1 SH2B2 DYNC1H1 TRIM32 VAV3 ARL4D EPHA7 COMMD8 LRIG3 EDNRA AOAH RGS12 GPD2 ZSWIM6 PHOX2B CAMTA1 UBE3C CDKN2B DOCK2 DPT DMP1 ZSWIM4 ZBP1 PDE9A TNP1 CES5A RIT2 THBS2 EPB41L4A SLC25A26 DTNB TXNDC5 CAVIN2 NAALADL2 MBNL1 CMKLR1 CMTM8 FLI1 LMO1 DPYSL4 ASAH2 LRIG1 USP25 AZIN1 MT1HL1 CEP41 FAM135A VWC2 SOWAHB NFKBIA ETAA1 AGMO LRP2 AFAP1L2 NUDT4 GPAM RELN CST1 PDCL3 PCSK5 POFUT2 RIPK2 SESTD1 ZNF608 KIZ LARS2 PKD2 DEPTOR CLDN14 JPH1 ZFR SUB1
Column: 41467_2026_77419_MOESM33_ESM.xlsx-Supplementary_Dataset_31_1-Unnamed_0

Genes (229): FOXO3 DGKB ATP2B1 FAM135A PRDM8 EPHA7 FGF18 EVI5L PCSK5 DSCAM DTNB MED13L ZFP36L1 GPM6A UBR4 BMAL1 VAV3 KCNV2 EDNRB DMP1 CAMTA1 LATS2 IFNAR2 DST STC1 CST1 TM4SF4 CCN3 ZFR INSR NLRP12 ATP5PO GDAP1 MRFAP1 ZBP1 ACSL3 PTPRT FAM216B PAH ZNF608 CREB5 THSD7B SLC8A1 ENPP6 RPP40 FAM120B AZIN1 MARCKS MVB12B SESTD1 LSM4 RAB31 DPYSL4 ETAA1 RTP4 TBC1D1 ADORA3 VCAN COL5A3 KIF14 ENTPD6 CXCL8 TRPS1 CFAP20 L3MBTL3 THSD4 STON2 VPS4B RIMS2 AGTR1 QRFPR XYLB ZBTB20 ZNF536 TPTE2 MSRB3 CLIC4 SLC25A37 HMGN3 CES5A EPHA4 IFT54 RAD21 ADAMTS8 LY6H SPIC ELL2 DOCK5 TGIF1 SEMA3D DDIT4L DCHS2 SLC24A2 DHRS3 NFE2L2 SLITRK1 MEIS2 DEPTOR SEMA3C KATNAL1 GABRP GYPC GPATCH8 APOL6 ADAMTS6 SOWAHB CCDC171 SKAP2 SPRED1 VEGFA PKD2 BLM CDKL1 NAV2 JAKMIP3 BRWD1 MT4 MAP2K6 NUP42 CDKN2B RNF144B FNDC1 NUDT4 NDST1 PDE8B USP25 ASTN2 LARS2 TMC5 PRKCA PRMT6 GALNT13 BMP7 CFAP99 SEPTIN14 TTF2 KCNJ3 UQCRFS1 PLCG2 SPACA6 NGFR DTWD2 RASSF2 VWC2 CRBN BACE2 FOXP4 AOAH FEZF2 KIAA1755 GPR12 GABRA1 TRIM32 PRDM5 GPRC5A PRR36 RPS6KC1 PLEKHG7 GALNT18 SUB1 AGR2 LRIG1 HIVEP2 RPA1 SBK3 CLDN14 RAP1GDS1 MLYCD GHSR EGFR PYDC2 FJX1 PSMG1 EPB41L2 GPD2 EPB41L4A TGFA UBE3C ERBB4 NTF3 CMTM8 INTS10 CNOT6L ADGRE1 NAALADL2 PSMD6 ZCCHC2 TMEM92 SUPT3H STMN4 ASAH2 CAVIN2 AQP4 WFDC1 RIT2 FRMD6 TMEM212 RUNX1 KSR2 KCNQ1 MAGI1 ARNT2 CDKN2A ELF3 BCAT1 COX7C LMO1 POFUT2 CEP170 METRNL TNP1 DDX6 EDNRA MDGA1 PTTG2 ARHGAP18 SVEP1 NR5A2 MTNR1A VAT1L ZSWIM4 PCDH15 NOVA1 RIMBP2 THBS2 PSG9 PLXNA4 HDAC9 RAD18
Column: 41467_2026_77419_MOESM33_ESM.xlsx-Supplementary_Dataset_31_2-Unnamed_0

Paper: PMC13677749 (part 2 of 3)
